Paper: PMC11474056 (part 1 of 4)
Gene lists read by software from the paper's tables and supplementary files (Rummagene). Names were converted to human gene symbols, whatever the organism studied; row order is not kept.

Column: pnas.2404841121.sd01.xlsx-Supplemental_Table_2_Fig_1BS1H-Supplemental_Table_2_Methylation_log2FC_over_Unstimulated_Nil_at_the_two_measured_timepoints_Supplementray_Fig_1B
Genes (241): ABCG1, ABLIM1, ADA2, ADORA2A, AHDC1, AK7, AK9, AKTIP, ALDH1A3, ANKRD28, ANXA6, APBB1, ARID5A, ARID5B, ATP8A1, ATP8B3, BANP, BCL11A, BLOC1S4, BLTP2, BMPR2, BOLL, C11orf96, CACNA1A, CACNG3, CAMK2B, CAT, CCNB3, CD69, CDC42EP4, CDK8, CDKL5, CELF1, CEP72, CFH, CHD5, CHD8, CHLSN, CHRNA7, CITED4, CLDN1, CNOT10, CREB1, CRMP1, CYFIP2, CYP27A1, DBX1, DDX53, DGKD, DNAAF6, DYRK2, EFHD1, ELAVL2, ELK3, EPC1, ESR2, EVI2B, EXOSC9, EYA2, FBXO48, FHOD3, FLYWCH1, FRAT1, FUNDC1, FUT5, GDNF, GJB6, GNA11, GOT1, GPRC5C, GRK2, GSKIP, HAND2, HECTD4, HES4, HEY2, HOXC4, HOXC9, HOXD8, HSPH1, IFT57, INSM1, INTS11, IRX5, ITGAV, ITPRIP, KAT7, KCNK4, KMT5B, KNOP1, LDLRAP1, LDOC1, LEF1, LETM2, LIME1, LRRC20, LTBP2, LY9, M1AP, MAEA, MAGI1, MAP7D3, MAPK1, MAST1, MATN2, MCM10, MCM9, MED13L, METTL13, MIER1, MIXL1, MLLT3, MNX1, MOB2, MPHOSPH8, MPPED1, MRC2, MTCH2, MTRR, MYO1E, N4BP2, NALF2, NAT10, NCKAP1, NDUFAF2, NEFH, NFATC1, NFRKB, NOP16, NPDC1, NR2F6, NR5A2, ONECUT2, ONECUT3, OPLAH, OSGIN2, PALM2AKAP2, PANK4, PAX7, PCDHB4, PDIA6, PEG10, PGBD1, PGBD5, PI16, PI4KA, PLA2G12A, PLPP3, PLSCR4, POLE, POU4F2, PPIC, PPOX, PPT2, PRICKLE3, PRKAG2, QTRT1, RBBP7, RC3H1, RCAN3, RFTN1, RGL1, RGS3, RHOH, RING1, RLIG1, RMND1, RNPEP, ROR2, RPL6, RSPH4A, RTN4, RYK, S1PR1, SCAF11, SEC31A, SECTM1, SESN1, SGSH, SGSM2, SHISA9, SLC16A9, SLC22A2, SLC25A28, SLC6A15, SLC7A6, SMG9, SMOC1, SMOC2, SNRPE, SOCS3, SPG11, SRBD1, ST3GAL1, STK17B, STK32A, STXBP4, SYCE3, SYCP1, TACC2, TACC3, TBC1D30, TBC1D5, TBX3, TESPA1, TGFBR2, THAP1, THSD7B, TIPARP, TJP1, TKFC, TMEM132B, TMEM151B, TMEM177, TMEM191C, TNIP3, TRAPPC10, TRIM27, TRPC1, TTC7A, TTL, TTLL11, TUBB2B, TZMP1, UBE2A, UGT2B7, UNC50, WNT7B, XKRX, ZBED11, ZBTB42, ZBTB7A, ZCCHC12, ZCCHC24, ZEB1, ZFP36L1, ZHX2, ZIC5, ZNF236, ZNF518A, ZPLD1

Column: pnas.2404841121.sd01.xlsx-Supplemental_Table_2_Fig_1BS1H-Unnamed_3
Genes (280): AAGAB, ABI1, ABR, ADAP1, ADD1, ADPRH, ADRM1, ADTRP, AHCYL2, AIM2, ALDH2, AMIGO2, AMPD3, ANKRD28, ANXA2, AOAH, AQP9, ARHGAP18, ARHGAP26, ARHGEF10L, ARIH2, ATP6V1B2, ATP6V1E2, ATPAF2, ATXN1, BACH2, BCL11A, BCOR, BIRC3, BLM, C1QL3, C2CD3, C8orf34, CAPRIN1, CCDC69, CCL20, CCL5, CCR1, CCR2, CCR3, CCR5, CD300LB, CDH20, CDYL, CELF2, CHLSN, CHMP7, CILK1, CLCN4, CLVS1, CNR2, COQ8A, CPD, CPT1A, CREB1, CTNNBIP1, CTSZ, CUX1, CX3CR1, CXCR2, CXXC5, CYRIA, CYRIB, D2HGDH, DENND3, DHRS7B, DHRS9, DIAPH2, DIP2C, DLEU7, DNAH11, DNAI2, DOCK2, DOK2, DRAXIN, DTL, DYM, ENDOU, EPB41L3, EXT2, EXTL3, F5, FAM149B1, FAM229B, FBXO38, FCAR, FKRP, FLNC, FOXK1, FOXN3, FREM3, FXYD2, FYB1, FYN, GAB3, GABRR3, GALNT2, GAS7, GATAD2B, GNA13, GNB1, GNS, GPAT4, GPD2, GPR35, GPRIN3, GTPBP10, GZMB, H4C6, HAVCR2, HDAC4, HEXB, HIVEP3, HM13, HMBOX1, HSPA1B, KAZALD1, KDM2B, KIAA0825, KIAA0930, KICS2, KMO, KRT36, KSR1, LAT2, LDLRAD4, LIMS1, LNPEP, LPP, LRCH3, LRRC63, LRRC71, LRRC8C, LRRN2, LUZP1, LYN, LYST, MAGED1, MAML2, MAP3K8, MBNL2, MED13L, MEFV, MGP, MIDEAS, MKNK1, MRPL51, MS4A3, MYO9B, NAA20, NDRG1, NDUFA2, NDUFC1, NFIL3, NINJ2, NISCH, NLRP3, NRROS, NSD1, NT5DC3, OLFML3, OPLAH, ORC3, PABPC4, PDCD1LG2, PDLIM7, PGS1, PHF12, PICALM, PIGA, PIK3R5, PKN3, PLAC8, PLAG1, PLAGL1, PM20D1, PPP1R3C, PRDM1, PRKD3, PRORP, PRR5L, PSMB7, PTPN5, PTPRJ, PURG, RAB11FIP1, RAB27A, RAB3C, RABGAP1L, RAPGEF1, RBM47, RBMS1, RHBDF2, RIN2, RMDN3, RPL5, RPTOR, RREB1, RUNX1, S100A8, SAFB2, SCML2, SCPEP1, SDAD1, SEC14L1, SETDB1, SH2D3A, SH3BP5, SH3KBP1, SH3TC1, SIGLEC15, SIGLEC9, SKA2, SLA, SLC1A5, SLC25A37, SLC30A4-AS1, SLC67A1, SLC7A7, SLC9A7, SLC9D1, SLCO3A1, SMAD3, SMS, SNTB1, SORCS2, SP5, SPIDR, ST3GAL5, ST3GAL6, STAG2, STAT4, STIM2, STK24, STK38, STK40, STPG1, STXBP3, SYNE1, SYTL3, SZRD1, TAF1B, TAGAP, TAOK3, TBC1D5, TECPR1, TLE4, TLR6, TMCO4, TMEM217, TNF, TNFSF14, TNIP2, TNIP3, TOP6BL, TRAT1, TRIM22, TRIM34, TUBA1C, TXLNB, UBE4B, UBR4, USP31, USP45, USP9X, VDAC1, VSIG4, WDR49, WDR62, WNT10B, WWOX, WWP2, XPO6, XRN1, YARS1, YWHAE, ZKSCAN5, ZNF366, ZNF710, ZZZ3

Column: pnas.2404841121.sd01.xlsx-Supplemental_Table_2_Fig_1BS1H-Unnamed_6
Genes (82): ALDH1A2, ANKRD34C, AP2B1, ARL16, BASP1, BCAP29, C9orf85, CCDC81, CCP110, CD84, CDC25A, CDKAL1, CEND1, CEP41, CERKL, CFAP61, CHD5, CLN6, CMKLR1, DDX60L, E2F3, EFCAB11, EID3, FERMT1, FUZ, GDF9, GIMAP7, GLI1, H4C4, IFT46, IGSF1, IL17RD, IL1RAPL2, IQUB, IWS1, LITAF, MBNL1, METTL13, MRPL28, MRPS24, MTFMT, MVB12B, MYADM, NCAM2, NCK2, NHLRC1, NR0B1, NR4A1, NRXN3, NSD3, NXN, PITX2, PPARA, PRKAG2, PTP4A1, PTP4A2, PTPRC, PTRHD1, RASSF2, RHOBTB1, RIPK1, RPL35A, RPS8, RPUSD2, RTEL1, SFMBT2, SKIC3, SKP1, SLC36A4, SLC39A6, STK3, TEX30, TMEM52B, TMTC2, TRMT61B, TUBA1C, UFM1, USP16, USP34, VPS33A, WIPF1, ZC3HC1

Column: pnas.2404841121.sd01.xlsx-Supplemental_Table_2_Fig_1BS1H-Unnamed_9; pnas.2404841121.sd01.xlsx-Supplemental_Table5_Fig_S-Unnamed_7
Genes (24): ANXA6, ATP8B3, CD69, CEP72, CFH, CITED4, DDX53, GNA11, HES4, IFT57, LETM2, MAGI1, MCM9, MPHOSPH8, PEG10, PGBD5, ROR2, RPL6, RYK, SECTM1, SGSH, TIPARP, TNIP3, ZNF236

Column: pnas.2404841121.sd01.xlsx-Supplemental_Table5_Fig_S-Supplemental_Table_5_The_Effect_of_Drugs_on_LPS_induced_Tolerant_Cells_Supplementray_Fig_1D
Genes (218): ABCG1, ABLIM1, ADA2, ADORA2A, AHDC1, AK7, AK9, AKTIP, ALDH1A3, ANKRD28, APBB1, ARID5A, ARID5B, ATP8A1, BANP, BCL11A, BLOC1S4, BLTP2, BMPR2, BOLL, C11orf96, CACNA1A, CACNG3, CAMK2B, CAT, CCNB3, CDC42EP4, CDK8, CDKL5, CELF1, CHD5, CHD8, CHLSN, CHRNA7, CLDN1, CNOT10, CREB1, CRMP1, CYFIP2, CYP27A1, DBX1, DGKD, DNAAF6, DYRK2, EFHD1, ELAVL2, ELK3, EPC1, ESR2, EVI2B, EXOSC9, EYA2, FBXO48, FHOD3, FLYWCH1, FRAT1, FUNDC1, FUT5, GDNF, GJB6, GOT1, GPRC5C, GRK2, GSKIP, HAND2, HECTD4, HEY2, HOXC4, HOXC9, HOXD8, HSPH1, INSM1, INTS11, IRX5, ITGAV, ITPRIP, KAT7, KCNK4, KMT5B, KNOP1, LDLRAP1, LDOC1, LEF1, LETM2, LIME1, LRRC20, LTBP2, LY9, M1AP, MAEA, MAP7D3, MAPK1, MAST1, MATN2, MCM10, MED13L, METTL13, MIER1, MIXL1, MLLT3, MNX1, MOB2, MPPED1, MRC2, MTCH2, MTRR, MYO1E, N4BP2, NALF2, NAT10, NCKAP1, NDUFAF2, NEFH, NFATC1, NFRKB, NOP16, NPDC1, NR2F6, NR5A2, ONECUT2, ONECUT3, OPLAH, OSGIN2, PALM2AKAP2, PANK4, PAX7, PCDHB4, PDIA6, PGBD1, PI16, PI4KA, PLA2G12A, PLPP3, PLSCR4, POLE, POU4F2, PPIC, PPOX, PPT2, PRICKLE3, PRKAG2, QTRT1, RBBP7, RC3H1, RCAN3, RFTN1, RGL1, RGS3, RHOH, RING1, RLIG1, RMND1, RNPEP, RSPH4A, RTN4, S1PR1, SCAF11, SEC31A, SESN1, SGSM2, SHISA9, SLC16A9, SLC22A2, SLC25A28, SLC6A15, SLC7A6, SMG9, SMOC1, SMOC2, SNRPE, SOCS3, SPG11, SRBD1, ST3GAL1, STK17B, STK32A, STXBP4, SYCE3, SYCP1, TACC2, TACC3, TBC1D30, TBC1D5, TBX3, TESPA1, TGFBR2, THAP1, THSD7B, TJP1, TKFC, TMEM132B, TMEM151B, TMEM177, TMEM191C, TRAPPC10, TRIM27, TRPC1, TTC7A, TTL, TTLL11, TUBB2B, TZMP1, UBE2A, UGT2B7, UNC50, WNT7B, XKRX, ZBED11, ZBTB42, ZBTB7A, ZCCHC12, ZCCHC24, ZEB1, ZFP36L1, ZHX2, ZIC5, ZNF518A, ZPLD1

Column: pnas.2404841121.sd01.xlsx-Supplementary_Table7_1EF-Unnamed_1
Genes (932): AASDH, ABHD17A, ABHD3, ABRAXAS2, ACKR5, ACOT11, ACOT9, ACSS1, ACTG2, ACTR3, ACTR3B, ACVR1B, ACY1, ADA2, ADAM10, ADAM11, ADGRG4, ADORA2A, ADPRS, ADSS2, AGFG1, AGTPBP1, AHCYL2, AK7, AK9, AKAP5, AKTIP, ALDOA, ALKBH2, ALKBH5, ALS2CL, AMER3, AMOTL2, ANAPC2, ANGPTL5, ANGPTL7, ANKRD28, ANKRD36, ANXA4, ANXA6, AP1S3, AP2A1, AP2M1, APMAP, APOBEC3D, APOM, APPL2, ARAF, ARFGAP1, ARFIP2, ARHGEF7, ARID4B, ARID5B, ARL4A, ARMC6, ARR3, ARRB2, ARSD, ASCC2, ASPRV1, ASXL1, ASXL3, ATG2A, ATP10A, ATP1A1, ATP1A2, ATP2C1, ATP5MC1, ATP6V0A1, ATP6V1E2, ATP8A1, ATP8B2, ATP8B3, B3GAT2, BAG5, BAG6, BAIAP2L2, BCAP31, BCDIN3D, BCKDHA, BCKDK, BCL2L12, BCL7A, BCOR, BEND6, BEST2, BIRC5, BIVM, BLOC1S4, BLTP2, BMERB1, BMP8A, BMPR2, BOLL, BRD1, BRD10, BRD2, BRI3BP, BRMS1, BRWD3, C11orf96, C15orf62, C16orf90, C1QBP, C1QL2, C1QTNF1, C1R, C1orf21, C2orf68, C3, C5orf24, CACNA1A, CACNB3, CACNB4, CACNG2, CAMK2B, CAMK2N2, CARD11, CARHSP1, CARMIL3, CCDC7, CCDC93, CCNB3, CCNG2, CD276, CD44, CD59, CD69, CDC42EP1, CDC42SE1, CDH1, CDK5RAP2, CDK8, CDKL5, CELF1, CENPP, CFDP1, CHAC1, CHCHD6, CHD8, CHERP, CHFR, CHMP6, CHMP7, CHRD, CHRNA5, CHRNA7, CHSY3, CHURC1-FNTB, CITED4, CLDN1, CLDN18, CLDN6, CLDN9, CLIP1, CLK1, CLK4, CMTM6, CNP, COL21A1, COLGALT1, COMMD7, CORO2A, COX4I1, COXFA4, CPA1, CPAP, CPEB3, CPNE2, CPSF1, CREB1, CREG2, CROT, CRYBB2, CSF3R, CSNK2A1, CTNS, CUL4A, CYB5R1, CYFIP2, CYP2W1, CYP51A1, DALRD3, DAW1, DCAF8, DCSTAMP, DCTN5, DDX53, DDX60, DGCR8, DHDH, DHX30, DHX38, DIPK1B, DLGAP2, DLL1, DMAC2L, DMBT1, DMRTB1, DMXL2, DNAAF10, DNAAF2, DNAAF6, DNAI1, DNAJC5, DNAJC9, DNASE1, DNER, DNHD1, DNM1L, DPF2, DPY19L3, DPYD, DRC3, DRC4, DRD2, DUSP14, DYNC1I1, DYNLL2, DYNLT1, DYTN, E2F5, EBF2, EDEM1, EEF2KMT, EEFSEC, EFHD2, EFNA1, EGR1, EHMT2, EID2, EIF2B5, EIF2S2, EIPR1, ELK3, ELMOD1, ELOVL5, EMILIN3, EMP3, ENGASE, ENKD1, ENTPD1, EPB42, EPC1, EPM2AIP1, EPPK1, ERAL1, ERBIN, ERFE, ERGIC2, ERN1, ESX1, ETAA1, EVI2B, EVI5, EVL, EXOSC6, EXOSC9, EYA2, FAH, FAM110A, FAM124A, FAM170A, FAM177B, FAM241A, FAM3B, FASN, FBXL2, FBXO10, FBXO42, FBXO48, FBXO5, FBXW2, FBXW8, FEZ2, FHDC1, FHOD3, FLII, FLOT2, FLYWCH1, FMR1NB, FOXE3, FOXRED2, FRAT1, FUNDC1, FUZ, GABBR2, GABPB2, GAK, GAL, GARRE1, GAS1, GATA3, GBP5, GCA, GEMIN8, GFI1, GFM1, GGA2, GGA3, GINS4, GIPR, GJA8, GJD3, GK, GLIS2, GLMP, GLOD4, GNA11, GNA13, GNAZ, GNB1L, GOLGA1, GOLGA7, GOLM1, GOSR1, GOT1, GPATCH1, GPATCH3, GPC4, GPR15LG, GPSM2, GPSM3, GPT, GRAP2, GREM1, GRHL1, GRK6, GSKIP, GSTM4, GTF2A2, GTF2E2, GYS1, H4C16, HABP4, HACD1, HADH, HAT1, HAUS7, HCN4, HDAC11, HDAC7, HDLBP, HECTD4, HELLS, HES1, HES4, HEY2, HILPDA, HIP1R, HIPK2, HIVEP1, HMGN4, HOXD8, HPCA, HPDL, HPS6, HSCB, HSD17B14, HSP90AA1, HSPA1L, HSPB8, HYI, IDH3A, IFITM1, IFRD1, IFT140, IFT57, IGF2R, IGFBP5, IGFBP6, IL15RA, IL36R, INPP1, INSM1, INTS13, INTS6L, INTS8, IP6K2, ISG20, ISLR2, ISM1, ITGA11, ITGA9, ITGAV, ITGB3BP, ITSN1, IVD, JAG1, JMJD1C, JMJD7-PLA2G4B, KAT7, KBTBD6, KCNJ11, KCTD14, KCTD21, KCTD5, KDM1B, KHDRBS1, KIF7, KIFC1, KLF14, KLHL20, KMT2A, KNOP1, KPNA6, KRABD3, KRCC1, KREMEN2, KRT8, KRTAP10-3, LARGE1, LDHA, LDOC1, LEF1, LEMD3, LETM1, LETM2, LGALS3, LGI4, LMNB2, LPCAT4, LRBA, LRCH4, LRPAP1, LRRC14, LRRC24, LRRC47, LRRC72, LRRK1, LTA4H, LTBP2, LTBP3, LTBP4, LTO1, LYSET, M1AP, MAF, MAGEB1, MAGEB4, MAGEC1, MAGI1, MAN2B2, MAP4K4, MAP4K5, MAP7D3, MAPK1, MCM10, MCM9, MDC1, MDH1B, MDH2, MED13L, MED15, MED6, METTL13, METTL26, MEX3C, MIER1, MIF, MINAR1, MISO1, MLEC, MLLT3, MLX, MMP28, MOB1B, MOB2, MOB4, MOCS2, MORN1, MPC1, MPDU1, MPHOSPH8, MPPED1, MPRIP, MRPL11, MRPL44, MRPS18B, MRPS28, MRPS33, MSH2, MSL2, MSRB1, MT1X, MTCH2, MTCL1, MTHFD1, MTHFD1L, MTMR6, MTOR, MUC2, MYBL1, MYL5, N4BP2, NAA20, NAA40, NAB2, NADK2, NADSYN1, NALF2, NAPEPLD, NAT10, NAV2, NDFIP1, NDUFA3, NDUFS7, NDUFV2, NECTIN1, NEDD4, NEFH, NEURL1, NFKBIA, NFRKB, NFX1, NFXL1, NHS, NIPSNAP3B, NLRC3, NLRX1, NME2, NME8, NOL11, NOP53, NPDC1, NPHP4, NQO2, NR1D1, NR4A3, NSMAF, NTRK3, NUDT1, NUDT3, NUFIP2, OARD1, ODF1, ONECUT3, OPA3, OPLAH, ORC6, OSBPL2, OSGIN2, OTUD4, OVOL1, PAFAH2, PALM2AKAP2, PARP12, PAX7, PCDHB4, PCED1A, PCGF3, PCID2, PCIF1, PCLO, PDCD2, PDCL2, PDIA5, PDIA6, PDP2, PDS5A, PEBP1, PEMT, PEX1, PGBD1, PGBD5, PGPEP1, PHF23, PHF6, PHF7, PHKA2, PHOSPHO1, PI4KA, PIAS2, PIH1D2, PIK3C2G, PIP5K1B, PJA1, PKD1L1, PKIG, PLA2G12A, PLAG1, PLCD3, PLCG1, PLEKHD1, PLEKHH1, PLEKHO2, PLOD1, PLPP3, PLSCR4, PM20D2, PNMA5, PNPLA6, POLB, POLE, POLG, POLI, POLR3B, POU3F4, POU4F2, PPARD, PPDPF, PPIC, PPID, PPME1, PPOX, PPP1R14C, PPP1R7, PPP2R5C, PPP4R3A, PPP6R1, PPT2, PRAC1, PRDX3, PRICKLE3, PRMT7, PRND, PRPF40A, PRRG4, PRRX2, PSAP, PSD2, PSG9, PSME1, PSMG4, PTCD1, PTCHD1, PTDSS2, PTGES2, PTPN23, PTPRF, PTRH2, QTRT1, RAB19, RAB6A, RABL2A, RABL3, RAD17, RANBP10, RANBP17, RANGAP1, RASA3, RBBP7, RBM10, RBM23, RBMX, RBMY1J, RCAN1, RCAN3, RCC2, RCOR3, RDH11, REEP3, RFFL, RFLNA, RGL1, RGS3, RGS4, RHOBTB3, RILPL1, RING1, RLIG1, RMND5B, RNF138, RNF149, RNF19B, RNF4, RNFT2, RNPEP, ROS1, RPL36, RPL6, RPS6KA5, RPUSD4, RRAGA, RRP1, RRP12, RRP1B, RSPH4A, RTN4, RUBCN, RUNDC3A, RYK, SALL1, SARDH, SC5D, SCAF11, SCAF4, SCN8A, SCPEP1, SDK2, SEC16A, SEC23IP, SEC31A, SENP5, SERTAD3, SERTAD4, SF1, SFMBT1, SFMBT2, SFRP5, SGSH, SGSM2, SH2D3C, SH3GLB1, SH3KBP1, SHF, SHROOM1, SIGLEC12, SIRT2, SLA2, SLAMF8, SLC16A5, SLC16A9, SLC19A2, SLC22A2, SLC25A17, SLC25A26, SLC25A28, SLC25A34, SLC25A36, SLC26A3, SLC27A1, SLC35G2, SLC38A10, SLC39A13, SLC44A4, SLC45A1, SLC4A4, SLC68A1, SLC7A6, SLCO4C1, SLU7, SLURP1, SMAD9, SMG9, SMIM19, SMOC2, SNRK, SNRPE, SNTB1, SNX14, SNX21, SNX29, SOCS3, SPATA22, SPATA4, SPG11, SPHK2, SPINDOC, SPOP, SPRING1, SPTSSA, SRGAP2, SRSF10, ST3GAL5, ST6GALNAC5, STAT3, STAT4, STAT5B, STIM2, STK3, STK32B, STMP1, STPG1, STRIP1, STX4, STX7, STXBP4, SUMO1, SUMO2, SUMO3, SUPV3L1, SURF6, SUSD6, SUV39H1, SYCE3, SYCP1, SYNJ1, SYNM, SYP, SYT13, SYTL4, TACC2, TACC3, TAOK1, TARS2, TATDN1, TBC1D16, TCF4, TCN2, TESMIN, TESPA1, THAP1, THBS4, THSD7B, TIGD6, TIPARP, TKFC, TKTL1, TM2D1, TMC6, TMC7, TMCC1, TMEM121, TMEM123, TMEM151B, TMEM191C, TMEM218, TMEM219, TMEM44, TMEM50A, TMEM50B, TMEM59, TMEM70, TMEM79, TMF1, TMTC4, TNFRSF11A, TNFRSF18, TNRC18, TOMM40L, TOP1MT, TP53, TPO, TRAF3, TRIB2, TRIM11, TRIM22, TRIM26, TRIM72, TRIP10, TRMT1, TRMT44, TSC22D3, TTI2, TTL, TUBB2A, TUBB4A, TXNRD2, TYK2, TYMS, TZMP1, U2AF2, UBA1, UBAP1, UBE2A, UBE2J2, UBE2L3, UBE2S, UBE3B, UGP2, UGT2B7, ULK1, ULK2, UPF3A, UQCC5, USP14, USP28, USP29, USP34, USP40, USP43, USP8, UTS2, VMA21, VPS26C, VPS45, VPS4A, VRK1, VWA5B2, WDR18, WDR43, WDR53, WDR87, WDR88, WDR93, WIPF2, WIPI1, WIZ, WRAP73, WWP1, WWP2, XAF1, XKRX, XRCC2, YIPF1, YTHDF2, ZBED11, ZBTB18, ZBTB42, ZBTB7A, ZCCHC12, ZCCHC24, ZDHHC21, ZFAND3, ZFP36L1, ZFP36L2, ZFP62, ZHX2, ZHX3, ZIC3, ZIC5, ZKSCAN3, ZKSCAN7, ZMIZ2, ZMYND10, ZNF143, ZNF189, ZNF236, ZNF25, ZNF264, ZNF276, ZNF287, ZNF324, ZNF37A, ZNF407, ZNF469, ZNF485, ZNF496, ZNF518A, ZNF616, ZNF644, ZNF672, ZNF75A, ZNF764, ZNF766, ZNF774, ZNF837, ZNF853, ZNRD2, ZPLD1, ZSCAN31

Column: pnas.2404841121.sd01.xlsx-Supplementary_Table7_1EF-Unnamed_2
Genes (489): ABCC1, ABCD4, ABCG1, ABLIM1, ABLIM2, ABR, ACACB, ACAP1, ACAP3, ACSF3, ACTN1, ADAMTS16, ADK, ADRB3, AGPAT3, AHDC1, AK4, AK8, AKAP13, AKNA, ALDH1A3, ALK, ANKRD11, ANKRD44, ANKRD6, ANO4, AOPEP, AP2B1, APBB1, APP, ARHGAP12, ARHGAP17, ARHGEF10, ARID5A, ASCL2, ATAD2, ATP11A, ATP1B1, ATP2C2, ATP5F1D, BANP, BAX, BCAR1, BCKDHB, BCL11A, BCR, BIN2, BMP1, BPTF, C16orf95, C1orf159, CA4, CACNA2D2, CACNG3, CALCB, CALR3, CAMKK2, CAPN5, CAT, CAV2, CBLB, CBX7, CC2D2A, CCDC102A, CCDC107, CCDC124, CCDC87, CD81, CD9, CDC25B, CDC42EP4, CDCA2, CEP72, CFAP119, CFH, CHAT, CHD5, CHD9, CHLSN, CLIP2, CNNM2, CNOT10, COA1, COBL, COL13A1, COL16A1, COL23A1, COMMD3, CORO2B, CRMP1, CRTC1, CTBP2, CYFIP1, CYP11A1, CYP27A1, DBX1, DCAF5, DENND1A, DGKD, DGKZ, DHRS12, DIP2A, DLC1, DLEU7, DLX1, DNAAF9, DNAH1, DNAJC16, DNMT3A, DPYSL3, DSCAML1, DYRK2, EED, EFHD1, EGFR, ELAVL2, ELMO1, EPHB1, EPS8L1, ESR2, ESRRB, ESRRG, EVX1, FAM120AOS, FAM234A, FAM43A, FBXO44, FCAMR, FGGY, FGR, FHAD1, FLI1, FNDC3B, FOXK1, FOXN3, FOXP1, FRZB, FUT5, FXN, FXYD1, FXYD2, FYCO1, GAD2, GALNS, GALNT2, GAS7, GATAD2A, GDNF, GGT1, GIMAP8, GJB6, GLIS1, GNA12, GNB1, GNG2, GNG7, GNPDA2, GOLGA3, GORASP2, GPAT4, GPRC5C, GRIK4, GRK2, GRM4, GSX1, HAND2, HDAC4, HERC1, HLA-A, HMGN1, HNRNPD, HNRNPF, HOXC4, HOXC9, HPCAL1, HSD17B12, HSPA6, HSPH1, IGSF3, IKZF1, ILF3, INPP5A, INTS1, INTS11, IPCEF1, IQSEC1, IRX5, ITGAM, ITGB4, ITPK1, ITPRIP, JADE1, JAKMIP1, JARID2, KCNA4, KCNAB2, KCNAB3, KCNK4, KCNMA1, KCTD11, KDM4B, KIF1A, KIF1C, KLC1, KLC2, KLF13, KLHL21, KMT5B, KNDC1, LDLRAD4, LDLRAP1, LHPP, LIME1, LIMK2, LIN7C, LMF1, LMNA, LOXL2, LRRC20, LRRC4B, LY6G5C, LY9, MAEA, MAN1C1, MAP7D1, MAPT, MAST1, MAST4, MATN2, MAU2, MAVS, MBP, MCOLN2, MEAK7, MEF2C, MEST, METRNL, MFSD2A, MGMT, MGRN1, MICA, MICAL1, MICAL2, MINDY3, MIXL1, MKRN1, MLLT1, MNX1, MOK, MPP2, MRC2, MRPS27, MTCL3, MTRR, MYH7B, MYH9, MYO1C, MYO1E, MYO1H, NCK2, NCKAP1, NCOA4, NCOR2, NDUFAF2, NDUFB10, NEDD4L, NELL2, NF2, NFASC, NFATC1, NFATC4, NLGN1, NOD2, NOL4L, NOP16, NOX3, NPAS4, NR2F2, NR2F6, NR3C1, NR4A2, NR5A2, NSUN2, NTM, NTN4, NXN, OLIG3, ONECUT2, OSBPL5, OSBPL9, PABPC1, PACRG, PACS2, PACSIN2, PAK6, PANK4, PARP8, PCBP3, PCCA, PCNT, PDIK1L, PDK2, PDSS1, PEG10, PGRMC2, PHF12, PHLDA2, PI16, PIGQ, PIGY, PIK3R5, PITX3, PKIA, PLCB4, PLCH2, PLD1, PLEC, PLEKHA6, PLEKHA8, PLXDC1, POLE2, PPARA, PPARG, PPFIBP2, PPM1F, PPM1K, PPP1R16B, PPP1R18, PRDM15, PRKACA, PRKAG2, PRMT1, PROC, PTCH1, PTCH2, PTPN18, PTPRJ, PTTG1IP, PTX4, QSER1, RAB27A, RAB37, RAB40B, RAD51B, RALGPS1, RBFOX1, RBM27, RBMS1, RC3H1, RERE, RFTN1, RGMA, RGS2, RHBDF1, RHOG, RHOH, RILP, RMND1, RNF157, RNF220, RNPS1, ROR2, RPH3AL, RPL27A, RPRD2, RPS14, RPTOR, RSPO2, RXRB, RYR1, S1PR1, SAG, SCAMP5, SDK1, SEC14L1, SECTM1, SEMA4B, SERTAD2, SESN1, SH2B2, SH3BP4, SHANK2, SHANK3, SHISA9, SKI, SKIDA1, SLA, SLC12A8, SLC17A9, SLC19A3, SLC22A5, SLC24A4, SLC25A13, SLC29A4, SLC2A3, SLC2A8, SLC35H1, SLC36A1, SLC37A2, SLC5A11, SLC6A15, SLC9A2, SMAD3, SMOC1, SOCS2, SORCS2, SOX13, SPG7, SPRYD4, SPTB, SRBD1, SRRM3, SSH1, ST3GAL1, STK17B, STK24, STK32A, STRADA, STXBP6, SYDE1, SYNE3, SYNGAP1, TAF4, TATDN3, TBC1D30, TBC1D5, TBCD, TBX3, TCAIM, TCF25, TENM4, TFAP2C, TFF1, TGFBR2, TGIF1, TJP1, TLE4, TLK1, TMEM132B, TMEM177, TMEM273, TMEM41A, TMTC1, TNFRSF6B, TNFSF12, TNIP3, TOGARAM2, TPCN2, TRAPPC10, TRIM15, TRIM27, TRIM31, TRIM67, TRPC1, TSG101, TSPAN14, TSPAN31, TSSK6, TTC12, TTC7A, TTLL11, TTLL3, TUBB2B, TYSND1, UBALD1, UBTD2, UHMK1, UNC50, UNC79, UQCC4, VWA7, WDR70, WHRN, WIPF1, WNK2, WNT2B, WNT7B, ZC3HAV1, ZDHHC11, ZEB1, ZFHX2, ZFP41, ZFTA, ZKSCAN5, ZNF251, ZNF516, ZNF521, ZNF551, ZYG11B

Column: pnas.2404841121.sd01.xlsx-Supplementary_Table7_1EF-Unnamed_5
Genes (1082): AASDH, ABCC1, ABCD4, ABHD17A, ABHD3, ABLIM1, ABLIM2, ABRAXAS2, ACAP1, ACAP3, ACKR5, ACOT11, ACOT9, ACSF3, ACSS1, ACTG2, ACTR3, ACTR3B, ACVR1B, ACY1, ADAM11, ADGRG4, ADORA2A, ADPRS, ADRB3, ADSS2, AGFG1, AGPAT3, AGTPBP1, AHCYL2, AK4, AK7, AK8, AK9, AKAP5, AKNA, AKTIP, ALDOA, ALKBH2, ALKBH5, ALS2CL, AMER3, AMOTL2, ANAPC2, ANGPTL5, ANGPTL7, ANKRD36, ANKRD44, ANKRD6, ANXA4, ANXA6, AOPEP, AP2A1, AP2B1, AP2M1, APMAP, APOBEC3D, APOM, APPL2, ARAF, ARFGAP1, ARFIP2, ARHGAP12, ARHGAP17, ARID5A, ARID5B, ARMC6, ARR3, ARRB2, ARSD, ASCL2, ASPRV1, ASXL3, ATAD2, ATG2A, ATP11A, ATP1A2, ATP1B1, ATP2C1, ATP5F1D, ATP5MC1, ATP6V0A1, ATP6V1E2, ATP8A1, ATP8B2, ATP8B3, B3GAT2, BAG5, BAG6, BAIAP2L2, BAX, BCAP31, BCAR1, BCDIN3D, BCKDHB, BCKDK, BCL2L12, BCOR, BCR, BEND6, BEST2, BIRC5, BIVM, BLOC1S4, BMP1, BMP8A, BMPR2, BOLL, BPTF, BRD1, BRD2, BRI3BP, BRMS1, BRWD3, C11orf96, C15orf62, C16orf90, C16orf95, C1QTNF1, C1R, C1orf159, C2orf68, C3, C5orf24, CA4, CACNA2D2, CACNB3, CACNG3, CALCB, CALR3, CAMK2B, CAMK2N2, CAMKK2, CAPN5, CARD11, CARMIL3, CAT, CAV2, CBLB, CC2D2A, CCDC102A, CCDC107, CCDC124, CCDC7, CCDC87, CCDC93, CCNB3, CD276, CD44, CD69, CD81, CDC25B, CDC42EP1, CDC42EP4, CDCA2, CDK5RAP2, CDK8, CDKL5, CELF1, CEP72, CFDP1, CFH, CHAC1, CHAT, CHD5, CHD8, CHD9, CHERP, CHFR, CHMP6, CHMP7, CHRD, CHRNA5, CHRNA7, CHSY3, CHURC1-FNTB, CITED4, CLDN18, CLDN6, CLDN9, CLIP1, CLK1, CLK4, CMTM6, CNNM2, CNOT10, CNP, COA1, COBL, COL16A1, COL21A1, COLGALT1, COMMD3, COMMD7, CORO2B, COX4I1, COXFA4, CPA1, CPAP, CPNE2, CPSF1, CREB1, CREG2, CRMP1, CROT, CRTC1, CRYBB2, CSF3R, CSNK2A1, CTNS, CYB5R1, CYFIP1, CYFIP2, CYP11A1, CYP27A1, CYP2W1, CYP51A1, DALRD3, DAW1, DCAF8, DCSTAMP, DCTN5, DDX53, DDX60, DGCR8, DGKD, DHDH, DHRS12, DHX30, DHX38, DIPK1B, DLGAP2, DLL1, DLX1, DMAC2L, DMBT1, DMRTB1, DMXL2, DNAAF10, DNAAF2, DNAAF6, DNAH1, DNAJC16, DNAJC5, DNAJC9, DNASE1, DNHD1, DNM1L, DPF2, DPY19L3, DPYSL3, DRC3, DRC4, DRD2, DUSP14, DYNC1I1, DYNLL2, DYNLT1, DYRK2, DYTN, EEF2KMT, EFHD1, EFNA1, EGR1, EHMT2, EIF2B5, EIF2S2, ELAVL2, ELK3, ELMOD1, EMILIN3, EMP3, ENGASE, ENKD1, EPB42, EPHB1, EPPK1, EPS8L1, ERAL1, ERBIN, ERFE, ERGIC2, ESR2, ESX1, ETAA1, EVI2B, EVI5, EVL, EVX1, EXOSC6, EXOSC9, FAH, FAM110A, FAM120AOS, FAM124A, FAM170A, FAM177B, FAM234A, FAM241A, FAM43A, FASN, FBXL2, FBXO10, FBXO42, FBXO44, FBXO48, FBXW2, FBXW8, FLII, FLOT2, FLYWCH1, FMR1NB, FOXE3, FOXK1, FOXRED2, FRAT1, FRZB, FUNDC1, FUT5, FUZ, FXN, FXYD2, FYCO1, GABBR2, GABPB2, GAD2, GAL, GALNS, GAS1, GBP5, GCA, GEMIN8, GFI1, GFM1, GGA2, GGA3, GGT1, GINS4, GIPR, GJA8, GJB6, GJD3, GK, GLIS1, GLIS2, GLMP, GLOD4, GNA13, GNAZ, GNB1L, GNG2, GNPDA2, GOLGA1, GOLGA3, GOLM1, GORASP2, GOSR1, GOT1, GPAT4, GPATCH1, GPATCH3, GPC4, GPR15LG, GPRC5C, GPSM2, GPSM3, GPT, GRAP2, GRHL1, GRIK4, GRM4, GSKIP, GSTM4, GSX1, GTF2A2, GYS1, H4C16, HABP4, HACD1, HADH, HAND2, HAT1, HAUS7, HCN4, HECTD4, HELLS, HERC1, HES1, HES4, HILPDA, HIP1R, HIPK2, HIVEP1, HLA-A, HNRNPD, HNRNPF, HOXC4, HOXC9, HOXD8, HPDL, HPS6, HSCB, HSD17B14, HSPA1L, HSPA6, HSPB8, HSPH1, HYI, IDH3A, IFITM1, IFRD1, IFT57, IGFBP5, IGFBP6, IGSF3, IKZF1, IL15RA, IL36R, ILF3, INSM1, INTS1, INTS11, INTS13, INTS6L, INTS8, IP6K2, IPCEF1, ISG20, ISM1, ITGA11, ITGAM, ITGAV, ITGB4, ITPRIP, ITSN1, IVD, JADE1, JAG1, JAKMIP1, JMJD7-PLA2G4B, KAT7, KBTBD6, KCNAB2, KCNAB3, KCNJ11, KCNK4, KCNMA1, KCTD11, KCTD14, KCTD21, KCTD5, KDM1B, KHDRBS1, KIF1A, KIF1C, KIFC1, KLC1, KLC2, KLHL20, KLHL21, KMT2A, KMT5B, KNDC1, KNOP1, KPNA6, KRCC1, KRTAP10-3, LDHA, LDLRAP1, LDOC1, LEF1, LEMD3, LETM1, LETM2, LGALS3, LGI4, LHPP, LIME1, LIN7C, LOXL2, LPCAT4, LRPAP1, LRRC20, LRRC47, LRRC72, LTBP3, LTO1, LY6G5C, LYSET, M1AP, MAGEB1, MAGEB4, MAGEC1, MAN2B2, MAP4K5, MAP7D1, MAP7D3, MAPT, MATN2, MAU2, MAVS, MCM10, MDC1, MDH2, MEAK7, MED13L, MED15, MED6, MEF2C, MEST, METRNL, METTL13, METTL26, MEX3C, MFSD2A, MICA, MIER1, MIF, MINAR1, MINDY3, MISO1, MIXL1, MKRN1, MLEC, MLLT1, MLLT3, MLX, MNX1, MOB1B, MOB2, MOB4, MOCS2, MOK, MORN1, MPC1, MPDU1, MPHOSPH8, MPP2, MPPED1, MRC2, MRPL11, MRPL44, MRPS18B, MRPS27, MRPS28, MRPS33, MSL2, MSRB1, MT1X, MTCH2, MTCL1, MTCL3, MTHFD1, MTMR6, MTOR, MTRR, MUC2, MYBL1, MYH7B, MYL5, MYO1H, N4BP2, NAA20, NAA40, NAB2, NADK2, NADSYN1, NALF2, NAT10, NCK2, NCKAP1, NCOA4, NDFIP1, NDUFA3, NDUFAF2, NDUFB10, NDUFS7, NEDD4, NEDD4L, NEFH, NELL2, NEURL1, NF2, NFASC, NFATC1, NFATC4, NFKBIA, NFX1, NFXL1, NHS, NIPSNAP3B, NLGN1, NLRC3, NLRX1, NME2, NME8, NOL11, NOL4L, NOP16, NOP53, NOX3, NPAS4, NPDC1, NPHP4, NQO2, NR2F6, NR4A2, NR4A3, NR5A2, NSUN2, NTRK3, NUDT1, NXN, OARD1, ODF1, OLIG3, ONECUT2, ONECUT3, OPA3, OPLAH, ORC6, OSBPL2, OSBPL5, OSBPL9, OSGIN2, OTUD4, OVOL1, PABPC1, PACSIN2, PAFAH2, PAK6, PALM2AKAP2, PANK4, PARP12, PARP8, PCBP3, PCCA, PCDHB4, PCED1A, PCGF3, PCID2, PCIF1, PCLO, PDCD2, PDCL2, PDIA5, PDIA6, PDIK1L, PDK2, PDP2, PDS5A, PDSS1, PEBP1, PEG10, PEMT, PEX1, PGBD1, PGPEP1, PGRMC2, PHF12, PHF23, PHF6, PHF7, PHKA2, PHOSPHO1, PI16, PIAS2, PIGY, PIH1D2, PIK3C2G, PITX3, PJA1, PKD1L1, PKIA, PKIG, PLA2G12A, PLAG1, PLCB4, PLCD3, PLCG1, PLCH2, PLEC, PLEKHA8, PLEKHD1, PLEKHO2, PLOD1, PLXDC1, PM20D2, PNMA5, PNPLA6, POLB, POLE2, POLG, POLI, POLR3B, POU3F4, POU4F2, PPARA, PPARG, PPDPF, PPIC, PPID, PPM1K, PPME1, PPOX, PPP1R16B, PPP1R18, PPP1R7, PPP4R3A, PPP6R1, PRAC1, PRDM15, PRDX3, PRICKLE3, PRMT1, PROC, PRPF40A, PRRG4, PRRX2, PSAP, PSD2, PSG9, PSME1, PSMG4, PTCD1, PTCH2, PTCHD1, PTPN18, PTPN23, PTRH2, PTTG1IP, PTX4, QSER1, QTRT1, RAB19, RAB27A, RABL2A, RABL3, RAD17, RAD51B, RANBP10, RANBP17, RANGAP1, RBBP7, RBM10, RBM27, RBMX, RBMY1J, RC3H1, RCAN3, RCOR3, RDH11, REEP3, RFFL, RFLNA, RGMA, RGS2, RGS3, RGS4, RHOBTB3, RILPL1, RING1, RLIG1, RMND1, RMND5B, RNF138, RNF19B, RNF220, RNF4, RNFT2, RNPEP, RNPS1, ROR2, ROS1, RPL27A, RPL36, RPL6, RPRD2, RPS14, RPS6KA5, RPUSD4, RRAGA, RRP1, RRP12, RSPH4A, RSPO2, RTN4, RUBCN, RUNDC3A, RYK, RYR1, S1PR1, SAG, SALL1, SARDH, SC5D, SCAF4, SCAMP5, SCN8A, SCPEP1, SDK1, SDK2, SEC16A, SEC23IP, SEC31A, SECTM1, SENP5, SERTAD2, SERTAD3, SERTAD4, SESN1, SFMBT1, SFRP5, SGSH, SGSM2, SH2B2, SH3GLB1, SH3KBP1, SHANK2, SHANK3, SHF, SHROOM1, SIGLEC12, SIRT2, SKIDA1, SLA, SLAMF8, SLC16A5, SLC16A9, SLC17A9, SLC19A2, SLC19A3, SLC22A2, SLC25A13, SLC25A17, SLC25A26, SLC25A28, SLC25A34, SLC25A36, SLC26A3, SLC29A4, SLC2A3, SLC2A8, SLC35G2, SLC35H1, SLC36A1, SLC38A10, SLC39A13, SLC44A4, SLC45A1, SLC4A4, SLC5A11, SLC68A1, SLC6A15, SLC7A6, SLC9A2, SLCO4C1, SLU7, SLURP1, SMG9, SMIM19, SMOC1, SMOC2, SNRPE, SNTB1, SNX21, SOCS3, SOX13, SPATA22, SPATA4, SPG11, SPG7, SPHK2, SPINDOC, SPRING1, SPTB, SPTSSA, SRBD1, SRGAP2, SRSF10, ST3GAL5, ST6GALNAC5, STAT4, STAT5B, STK17B, STK3, STK32A, STMP1, STPG1, STRADA, STRIP1, STX4, STX7, STXBP4, STXBP6, SUMO1, SUMO2, SUMO3, SUPV3L1, SURF6, SUSD6, SUV39H1, SYCE3, SYDE1, SYNE3, SYNGAP1, SYNJ1, SYP, SYT13, SYTL4, TACC3, TAOK1, TARS2, TATDN1, TATDN3, TBC1D30, TCAIM, TCN2, TESMIN, TESPA1, TFAP2C, TFF1, THAP1, THBS4, THSD7B, TIGD6, TIPARP, TKFC, TKTL1, TLE4, TLK1, TMC7, TMEM121, TMEM123, TMEM132B, TMEM151B, TMEM177, TMEM191C, TMEM218, TMEM219, TMEM273, TMEM41A, TMEM44, TMEM50A, TMEM50B, TMEM59, TMEM70, TMEM79, TMTC1, TMTC4, TNFRSF11A, TNFRSF18, TNFRSF6B, TNFSF12, TOGARAM2, TOMM40L, TPCN2, TRAF3, TRAPPC10, TRIM11, TRIM15, TRIM26, TRIM31, TRIM67, TRIM72, TRIP10, TRMT1, TRMT44, TRPC1, TSC22D3, TSG101, TSPAN14, TSSK6, TTC12, TTI2, TTL, TTLL11, TTLL3, TUBB2A, TUBB2B, TUBB4A, TYSND1, TZMP1, U2AF2, UBA1, UBALD1, UBAP1, UBE2A, UBE2J2, UBE2L3, UBE2S, UBE3B, UGP2, UGT2B7, UHMK1, ULK1, ULK2, UNC50, UNC79, UPF3A, UQCC4, UQCC5, USP14, USP28, USP29, USP34, USP40, USP43, USP8, VMA21, VPS26C, VPS45, VPS4A, VRK1, VWA5B2, VWA7, WDR18, WDR43, WDR53, WDR70, WDR87, WDR93, WIPI1, WIZ, WNT7B, WRAP73, WWP1, XAF1, XKRX, XRCC2, YIPF1, YTHDF2, ZBED11, ZBTB18, ZBTB42, ZBTB7A, ZC3HAV1, ZCCHC12, ZCCHC24, ZDHHC11, ZDHHC21, ZEB1, ZFAND3, ZFHX2, ZFP36L1, ZFP36L2, ZFP41, ZFP62, ZFTA, ZHX2, ZHX3, ZIC3, ZKSCAN3, ZKSCAN5, ZKSCAN7, ZMIZ2, ZNF143, ZNF189, ZNF236, ZNF25, ZNF251, ZNF276, ZNF287, ZNF324, ZNF407, ZNF485, ZNF496, ZNF516, ZNF551, ZNF616, ZNF644, ZNF672, ZNF75A, ZNF764, ZNF766, ZNF774, ZNF837, ZNF853, ZNRD2, ZPLD1, ZSCAN31, ZYG11B
